Paper: PMC12655114
Gene lists read by software from the paper's tables and supplementary files (Rummagene). Names were converted to human gene symbols, whatever the organism studied; row order is not kept.

Column: pharmaceutics-17-01436.nxml-Table_6-TDL_Amount_mg
Genes (5): F8, F7, F10, ATP5PF, F9
